Source: Rummagene, which extracts columns of genes from supplementary tables. Genes are given as human symbols even where the study used another organism, and not in the table's order.

Genes (21): BBS9 C12orf57 C2 C3 C4A C5 C6 C7 C9 CD82 CKLF CNOT11 MIEN1 NUCLEOLIN PLAC8 POLR3E POLR3F POLR3G POLR3H SUPT20H TBL1XR1
Column: pone.0199250.s006.docx-0-no
Caption: Fisher, Phadia AB for IgE specific for rApi m 1 and rVes v 5 (**S2 Table**)  IgE-reactivity to bee and wasp venom allergen extracts and to the major allergens Api m 1 and Ves v 5 in a control population of atopic subjects without history of hyperreactivity to insect stings.(DOCX)  Click here for additional data file

Paper: PMC6016944
